Paper: PMC12868017
Gene lists read by software from the paper's tables and supplementary files (Rummagene). Names were converted to human gene symbols, whatever the organism studied; row order is not kept.

Column: 12031_2025_Article_2470.nxml-Table_2-Gene
Genes (15): PCDH9, ADM, GADD45G, IL6, SESN3, HMSD, TM4SF1, UGP2, DPY19L4, SLC2A14, UBE3A, MT-ND4L, TRPM7, PLLP, CDKN1A

Column: 12031_2025_Article_2470.nxml-Table_3-Upregulated_gene
Genes (6): HMSD, MT-ND4L, PLLP, UGP2, SESN3, DPY19L4
